Paper: PMC13575109 (part 2 of 5)
Gene lists read by software from the paper's tables and supplementary files (Rummagene). Names were converted to human gene symbols, whatever the organism studied; row order is not kept.

Column: 41467_2026_76688_MOESM12_ESM.xlsx-Table_S10-Unnamed_16
Genes (1563): PDZRN3, POM121L2, GALNT2, ABCG4, SKIDA1, C4orf54, TDRD15, CLVS2, STK35, GRP, BTBD2, SBNO1, CHST2, EFL1, SNRNP35, PPP1R1B, CDK6, C11orf98, C3orf18, SYT4, PURG, CDC25A, CYBRD1, SGF29, BTN2A1, HOXA3, TOB2, USP3, IL33R, AR, MACIR, BTBD7, CSH2, VAPA, PHLDA3, CETP, WDR72, ZCCHC24, ABCB7, DOCK1, ALG8, C6orf118, PAX2, IPMK, NUTM2F, CMKLR2, SDHB, CEMIP, CSF3, USP1, TNF, UGT2B15, CCL18, TRA2B, CEP112, GXYLT1, MAP3K3, QNG1, EDARADD, RNF19B, KAT5, RPUSD4, MGAT3, DDN, MARK3, NTRK2, ZNF264, TRIP12, FKBP5, PCIF1, ZRANB1, FRK, APEH, ARID5B, ITGAX, PRSS36, IFT38, NPC2, CMIP, CRYAB, TSPAN8, ROR2, VPS25, TRIM72, STX4, C16orf82, TLE3, SIX4, ASCC3, ACOT2, ELOVL3, LGI1, EFR3B, SLC28A1, CD164, SEMA4A, PIK3C3, ADRA2A, CENPW, DUSP6, ATE1, F2RL1, NPR3, GSTP1, TRIM47, PRKD1, FAM222A, CXXC4, SF3B1, THBS1, SCUBE3, ACTR5, ZNF280D, FAM120AOS, KIF1B, KCTD15, RFPL2, SOX5, FAM180B, TECTB, TBX15, CCDC59, LSM4, HIVEP1, MBTD1, RERGL, RPL41, SLCO6A1, SPATA31H1, RXRA, FKBP8, PIAS1, OR5I1, H2BC4, TRIO, HBEGF, MBD2, RYBP, SMOX, SLC25A37, PDS5B, WNT2, SIK2, UBE2I, EPB41L4B, GZMH, VPS37B, PPP1R16B, CASTOR1, ATP1B2, PLK2, GIPR, IZUMO1R, IQGAP3, DOCK4, FMC1, PTPRF, RMDN3, HABP4, PLA2G2F, NTM, SYT14, AKR1C2, SMIM21, PRKCA, PPP1R2, CEP41, OR5M11, ERG, SP1, ADGRL4, PXDNL, SNRK, KPNA2, GRM3, CDH20, PAFAH1B2, SLC22A12, PEAK1, HSPA4, RFX7, TMEM158, TMEM114, ALKBH3, TMEM184B, ZDHHC11B, SSR1, STMN4, ARHGAP18, CYP2C9, APOBEC1, CCDC117, NCAM1, TRIM48, DENR, ZNF391, MGA, RFNG, ADAMTS14, AGXT, WT1, CMTR2, MMAB, ZNHIT3, GFPT1, BORCS7, MAD1L1, OCA2, KCNJ4, AHSP, TKT, NSD1, TFAP2D, HLA-DOB, SLC7A2, OR2K2, HS3ST4, IGF2BP1, PRKAR2A, TRHR, MPV17L2, UCKL1, CATSPER2, RBL2, TRAF3, NSF, EIF5A, PBX2, ZBTB43, RSL24D1, NECTIN2, PELI2, BUD13, MAF, OSBPL7, PSD3, SCN3A, NT5C1A, LRRC66, APOH, C5orf47, SEMA3G, TMEM106B, CDC7, ERAP2, C9orf57, IRX2, COMMD6, ZKSCAN2, PRG4, COBLL1, FOS, RBM6, KHDRBS2, CCNE1, MAP3K19, COL8A1, ARHGEF3, NBAS, HEYL, TLR7, H2AC6, KDSR, DNMT3A, NEXMIF, PAPPA2, FAM110A, SNUPN, SAYSD1, CLXN, ATP13A4, FRS3, TET1, LARP1, CFL1, NOCT, UGT2B10, ZDHHC21, TBX5, HSD17B12, PCSK5, GALNT17, C1orf52, SUPT3H, C17orf67, ANTXR2, ATP1A1, TBX4, DTNA, NPVF, DTHD1, KIF18B, CBX5, CATSPER1, SLC12A3, TFEC, LYZL4, MFHAS1, ITCH, TMEM40, UGT8, GPX6, SOCS3, SLC24A4, H2BC5, TECRL, GFRAL, SMCO4, TTC13, NPIPB8, ALOXE3, SHISA4, KCNH2, GNGT1, SCARB1, ALOX15B, SLC38A2, RRAS, SRL, SPRY4, TRIM38, KIAA1217, C16orf78, MARCKS, HFM1, DUSP1, CISH, TALDO1, FUBP3, RPL6, OR5V1, ERGIC3, FAM114A2, CCDC85B, NPPB, NTF3, SEC14L6, BMP6, NR2C1, CCDC66, CBX1, ZFP36L1, FFAR4, CRELD1, KCNJ1, HNRNPLL, FLI1, LACTBL1, C17orf58, CYP7A1, VIPR1, LRRC25, PNPLA2, SLC38A3, EPB41L1, TBL2, COL5A3, OR2I1, GCN1, CDCA5, TMEM120B, OLIG3, SLC22A11, NFAT5, SDC1, ZMAT4, LBHD2, KLF1, ACY3, HLA-DRB5, MMD, MC2R, ARAP2, RPL10L, MIPEP, KRTCAP2, C11orf21, RSPO3, SUMF1, SRPX, SHISA6, PADI2, ZFP1, DNASE1L3, LRRC43, TRIB2, C1QTNF4, TREML2, STK33, CIMIP5, MTCL3, WHRN, KIT, GRAMD2B, LILRA5, FGFR4, DDX60L, COPB1, ANO5, CERCAM, YTHDC1, NFATC2IP, AACS, LINGO1, NDRG3, TCP11, SIGLEC7, NPBWR1, RAB29, SLC7A5, PDE6D, PRELID2, HS3ST3B1, ADPGK, SNAI2, H4C5, COX6A1, VPS13C, MON1B, KCNB2, PCSK2, INO80D, NRN1, LLGL1, SUGP2, AHNAK, PREX1, KDM3A, SYN2, ARL11, RPL31, AARSD1, TMCO5A, ATRIP, MACF1, ANXA9, FAIM2, C7, ZNF592, CALHM3, FGFR3, LARS2, MRAS, SERPINA1, ZNF787, LTA, NPAS3, ABHD16B, BHLHE41, GPR141, TWIST2, GPC6, BAK1, AOAH, CHRDL1, EDEM3, SPDEF, FBLN2, SEMA3D, OLFM4, EIF1AD, UNC13C, MAML2, LGR4, MCIDAS, RBL1, HLA-DQB1, DLAT, NMBR, KCNK17, LMO1, HDX, CYTL1, EFNA5, GHSR, DDB2, PLXNA4, EYA4, NOS3, ABI2, GFRA2, HTR1E, CENPX, ACSF3, EIF3CL, NSFL1C, RNF150, RAPGEF5, PTCH1, OR4S1, SCUBE1, SPRY1, AOC1, UNCX, TLL1, CALB2, SGCZ, MED20, GLP1R, ZNF184, CCDC71L, YWHAB, H2AC7, PRPF18, FGF3, NKX6-1, PRMT2, IGDCC3, SMARCA2, SLC6A15, PRIMA1, RAVER2, UBE3D, BTN3A3, RPL13, BAG6, ZSWIM6, EYA1, BTN3A1, SFMBT1, SLC18A1, ZG16, DPYD, PAM, RGS4, RASGEF1B, TRIM2, HCAR1, GLS, IDNK, IMPG2, CCR3, BAHCC1, HTR1D, SLCO3A1, IRAK1BP1, RND3, ITPKA, LEMD3, CADM2, BCL2, AKAP7, TFAP4, MAP1LC3A, ITIH6, VWC2, GPC1, FBXW11, CCND1, FKBP1C, RMC1, TMCC2, CDH7, P2RX4, PFDN4, PTPRD, HHEX, GATA4, NCOA7, TMEM219, TRIM41, HIVEP2, PRSS56, FBXW2, PPARG, PPP2R2A, FBN1, ZFAT, CNBD1, ADO, MYO6, CEBPA, ZNF248, STAC, ERCC4, C2CD4B, EHBP1, PDCD5, NR3C1, SKOR1, SNX10, HSD17B4, RNF146, SLC5A6, SH2D4A, ENAH, XKR6, EBF1, ROBO1, CLSTN2, ZDHHC7, CPEB4, DEFB136, PLEKHA5, EXOC6, ANAPC13, MFGE8, DCDC1, IGF2, NUCKS1, PKNOX1, KCNH3, HCAR3, PLAC1, NPAS4, SEMA6D, P2RY2, AKR1C3, AMN, PCDH1, USP47, ZNF257, LY6K, PRDM4, SLC14A2, LITAF, SPP1, ABHD17A, RNF223, IQCF6, KCNK5, C20orf173, PCGF6, RBM47, SLC25A11, SHMT2, PEMT, NMT1, KLF7, MOG, DCLK2, BCL3, HS1BP3, KANSL1, SPOCK3, GFPT2, UBALD2, SEPTIN3, TAF1A, GPR137B, GAL, SLC30A10, ONECUT1, OLA1, STOX2, KBTBD2, PSEN1, RFLNB, MIB2, VPS53, BCKDHB, TBC1D19, GJA3, KRT37, LRMDA, OLFM1, SMLR1, CSNK1G2, SEPHS2, HMHB1, ALPG, RASA2, ACP7, CYLC2, CSMD1, SIM1, DISP2, C14orf39, SENP2, TMPRSS5, TRPS1, E2F6, PTF1A, WSCD2, C2orf69, LNX2, ANO3, DCAF12, WDR33, THSD7B, LOC124906010, CSK, ARFGEF2, CCKAR, OPRM1, CALCOCO2, ARL3, CST5, GATAD2A, TAFA5, IMMP2L, YKT6, KBTBD8, CENPK, DNPEP, UNC13B, REELD1, KDM5A, EPHA7, HKDC1, UBE2Q2, PKHD1, TUFM, TAF4B, STC1, TMEM87B, MPZ, LPL, GPX1, SERPINB2, BLTP3A, PRTN3, PTPDC1, TBC1D10A, H1-4, STRN, NUB1, DNAH2, RC3H1, TOP1MT, YIPF7, ATP23, NEU1, CNTN5, EGR1, TWF2, SRM, DEFB115, APOA4, SLITRK6, RXFP4, SLC35F6, NUPR1, SF3B4, MINAR2, TEX35, RANBP17, PTPRM, BMAL1, SEC24C, PTP4A2, MCHR2, KHDC1L, CRB2, RRP15, DNAJC5, LINGO2, SCYL1, AFF3, KIF18A, CLEC10A, UQCC1, ZNRF3, ITGB3, KLF6, LYZL1, ASPSCR1, SERP1, MTPN, INTS10, CLDN23, MUC21, SNRPD2, VRK2, ZC3H4, SETD9, FAM76B, BLK, NCOA1, PRAG1, TBC1D21, FAM110C, AK5, NUP155, ADCYAP1, MIGA2, SLC24A3, CXCR5, LRRC4C, GRB2, ERI1, CROCC2, FOXA2, E4F1, SERPINA6, STOML3, VPS45, CARD11, MROH9, HECTD4, ANAPC10, WARS2, CBLIF, CYP2A6, GLIS2, SLC17A4, CD79B, PRKCB, ATP2C1, NHEJ1, DLK1, APOB, FAM186A, MED9, BTN3A2, PRRX1, RPL3, CADPS2, EML6, TTC39A, C6orf15, R3HCC1L, PRRT1, SLC10A2, NPR2, BAG5, TBKBP1, MGAT1, USF3, CPNE8, FAR1, CCK, ARL2, RAC1, KCNH5, NPY, NEK6, PPIF, TM2D1, BMP8A, EVC, CACNA2D2, CNNM4, NCR3LG1, RESP18, RALYL, UNC5CL, TBX18, SLC28A3, ZNF507, KLF9, ADAMTS17, HERPUD1, SNRNP40, DMP1, BMS1, FOLR2, SYT10, KDM4B, F2, DUSP23, BCKDK, ELOVL4, EXD1, PRSS16, CYRIB, SHLD1, RTL3, UNC5D, PLEC, SFRP1, BRMS1L, EPO, PRR13, H3-3B, EFCAB12, ADH7, E2F3, NOL4L, EXOSC9, RPL5, E2F2, CCDC85A, ZNF436, PXMP4, SPDYE12, LHX8, KRTAP4-6, DGKI, ADSL, TBX21, SCGB1A1, CASTOR2, FST, ZNF536, BCL6, INPP5E, AK4, SUCLG2, PPP2R2C, UBE2W, SLC44A1, C10orf143, HINT1, JUND, RETN, ASTN2, GPR139, GOLPH3L, NOL11, HACE1, GPIHBP1, BCL9, CDKAL1, DUSP9, UBASH3B, GOSR1, GCNT4, HRAS, VIRMA, NCOR2, NANOS3, RNF180, GGT7, SPSB1, ETV5, FBN2, CDK5RAP3, MSANTD5, PAX3, C3orf62, CYP21A2, DPYSL5, NRXN3, BTN2A2, COASY, ELOVL6, KCNE4, PSRC1, ASGR1, HLA-C, ZC3H11B, CYP20A1, TRH, CEBPG, NRP1, RPGRIP1L, PTHLH, ELN, TNKS, DRG2, FAM124B, DAGLB, TET2, COPZ2, PPL, FAM185A, UPF1, MPP2, TMEM108, PDILT, SLC25A12, ASL, HMGB1, KANK2, NLGN1, TNFAIP6, PRRC2C, GP2, LEP, VEGFA, MC4R, IFT56, GPR61, FBXL2, CHRM1, SEMA6C, AIF1, HTR3D, PTGR3, IKBIP, IQSEC1, PLXNB2, RP1L1, CDC27, FOXP1, PSORS1C1, CRPPA, ABCB5, SETD3, RINT1, KIAA1549L, MED30, CCDC88B, SLC4A9, MEF2D, CSH1, IGLON5, SPRY2, ALG9, HLA-DOA, CHST1, CABLES1, MEX3B, DNAH1, MGLL, L3MBTL3, DCAF4L2, TMEM275, APOA1, HLA-DQA1, ISOC1, C22orf31, HUWE1, ADAM10, ATP6V0A1, HAVCR1, CCDC91, PPIL1, ADGRG6, TCEA3, NDUFB1, ZBTB7C, DYNC1I2, SH3YL1, TFCP2L1, NPEPPS, KCNMB2, NUDT3, PTPRG, GRM8, KLF14, STMND1, DYNC1H1, ATXN2L, NAA40, CCDC34, POU3F2, KNL1, SPEM3, SLC38A11, HOXC12, KCNJ12, GH1, SUCO, CRISPLD2, CEP120, ILRUN, TRMT1L, VHL, NRBP1, KRTAP4-11, ZNF648, BRINP1, KCNJ6, SLIT2, AGMO, CTSW, DOK2, ADRB1, PA2G4, MAFB, ATAD2B, HCAR2, IGSF11, MAP3K1, ASH1L, RIPOR2, MRPL28, L1TD1, PTPN12, CRADD, HGH1, HRCT1, CD160, MTDH, ZNF839, CCDC12, BLVRA, TNFSF10, PDGFC, RGS12, MKX, RDH14, TSHZ2, IMP3, GADD45G, RPS6KA5, PTP4A1, SPNS3, WDR38, TOPAZ1, RPP25, ZDHHC2, SYNE3, YWHAQ, PITX1, IGSF9B, ETS2, SAMD13, MINK1, COLEC11, MAN1A2, STK32B, REC114, TRIB1, CTRB1, HOXA9, WAPL, EBPL, ACVR1, YEATS2, MUSTN1, IL3, H4C4, HLA-DRA, GUCY1A2, OR2B2, SCG3, CCT6B, CBLN1, SOX7, KRTAP4-9, DEUP1, FRMD5, DLGAP4, DCHS2, CGGBP1, SRD5A3, CYP3A4, NPIPB9, PRTFDC1, PBLD, PLCB4, HSD11B2, AK1, MLLT3, ANKLE2, GDF15, NCKAP5L, RBM26, MTCH2, TAL1, HNF4G, SMOC2, SLC22A7, CYRIA, LPA, PRSS38, IZUMO3, TEAD1, PTBP3, NTNG1, H2BC10, RETNLB, PTPRC, LAMP2, SPATA31C1, ATP2B4, CCDC182, TMEM132D, KLHL8, RBBP6, POLR1F, ARPP21, DYNC2H1, TLE1, GABRA2, MYEOV, EYA2, CBLN4, TEX46, AAGAB, CTSS, CRISPLD1, ZNF474, SPINK8, CST1, PLCE1, ABCB9, SNAPC3, SDR16C5, CDIPT, CFAP144, PMVK, FERMT2, TMEM102, MUC22, TSEN15, COL2A1, LPAR3, EPHA4, TUSC1, RPRD2, TMEM60, DPEP1, UBL3, FSTL5, OTUD7A, TOM1L1, FBXO46, SCAMP4, STIL, CMSS1, PDIA2, CPSF6, ZCCHC2, ARHGAP27, UBXN7, ADRB2, ATP1B3, MOB1B, KMT5A, HCN1, CPA1, PLEKHA1, DET1, TFAP2B, DHH, LHX3, NPAS2, ADGRF5, ZNF789, DEFB134, SPEM2, SLC4A1, AGO1, HTR1A, DBH, EPHA3, RGS14, NPPC, EMILIN2, SMAP2, SIM2, SPEF1, VCL, SSC5D, SLC25A33, OR4A15, COL11A1, TAGLN, AQP1, PCCB, ANKS6, KLHL24, PTPRJ, EXTL1, PLG, ABCC10, DDX18, CCDC9, NFIX, SLC22A17, VPS37D, GRM2, LMTK2, HIP1R, HMGCR, TMEM100, FGF19, PIK3R3, AGBL2, ADH1C, UNC93B1, HLA-DQB2, SLC22A3, SH3GL3, GPRIN3, PRRC2A, EBF2, EFEMP1, TENT5A, BOD1, RBBP8, CABCOCO1, DPY19L2, CDC16, ERBB3, MLXIPL, CLIP1, ARL17A, NDNF, CCDC152, SNRPC, SERPINH1, MGST1, EPB41L4A, SEPSECS, BARX1, STOML1, TRIM36, E2F7, LRAT, DCAF16, OR4C3, HOXB1, METTL8, ELP6, MARS2, MSLN, KY, HOXA13, HMGXB4, RTKN2, SFPQ, COBL, MEOX2, UGT1A8, CALML6, TP53, ZDHHC4, TMEM89, CNOT4, SOWAHA, SNAP47, BBX, ZCCHC12, SLAMF6, SLC16A14, TBX22, PSEN2, CORO1A, NEO1, EDEM2, TSEN2, SLC17A2, SERPINB6, ZNHIT6, LIMD1, DEFB135, HMGA1, ANKRD26, IRX1, LYZ, GDF6, MLN, HLA-B, IFI44L, GH2, YY1AP1, ZSCAN9, PLXND1, GPR65, KAT6B, TARS2, PCNX1, ZNF771, BPTF, SLC35E2B, VIL1, PPP1R3A, SERPINA2, GSDMC, KRT85, RREB1, GUCY2D, PPP1CC, LILRB2, RASSF9, RBPJ, COL22A1, TMEM18, APOLD1, FLNB, GRIK3, PHGR1, CXCL12, MGMT, LSM5, ADAMTS2, LEMD2, LHX2, EFR3A, FAM177A1, ASTN1, MPPED2, CADPS, MAGEF1, HAUS8, SST, SLC11A1, EFNA1, ADAMTS18, NPIPB6, IL31RA, SLC36A4, EXOSC5, DNAJC1, TNK1, PTN, ZNF280C, TESMIN, PCDH7, CCDC3, TCF15, OVCH2, NEBL, CPA5, H3C8, ADGRA3, ADAMTSL3, GABRB2, ACTRT2, JADE2, HCRTR1, MDGA2, SKAP2, COL11A2, MDFIC, C16orf96, MRGPRD, CADM1, KLLN, HACD2, NPTXR, DMAC2, METRN, ASCL2, GAP43, PLCH1, EIF3M, H2BC8, LMAN2, CRYBA1, ARAF, TKTL2, C4orf17, TSPAN19, LIPG, PAG1, LRRC8B, NR2F6, BCL2L10, MST1R, AP4E1, NYNRIN, CNTNAP4, MTNR1B, TMEM161B, STAB2, SMIM43, SH3BP4, HHAT, PYROXD2, SYF2, DIS3L2, FAM171A1, PARD3, MGAT5, AP5B1, BICD2, PNMA8B, SLC38A9, APOC1, LMBRD1, HHLA2, EIF4E3, NELFCD, FAM53A, ACAN, STK38L, LDLRAD4, SHISAL2B, FOXO3, NFE2L3, HLF, SPPL3, GRIA1, PPP1R3B, SLC71A2, SMIM23, RPS20, CAMK1G, HNRNPA1L3, LDLR, BCL7C, PITPNC1, ALCAM, PCK1, RPS6KB2, NALF1, GTF3A, B4GALNT2, SRFBP1, GRB14, KIAA1755, ZNF462, ARHGEF38, DNAJC27, ADAM12, LSAMP, CACNA1I, CNTLN, HNRNPR, RNGTT, RRP12, RTN4RL1, NAA20, CNOT12, AADACL3, PTRHD1, VGLL2, KLHDC8B, LRRC55, CELF1, TMEM98, QPCT, MICALL2, TNFSF12, ABT1, ADGRB2, TUSC3, PACSIN1, KCTD6, WNT7B, SLC39A8, ERICH3, BUB1B, FGF5, CYP1A2, MAP2K2, CYP27A1, OSBPL3, PAX7, RHOD, KREMEN1, FBXW12, FAM133B, CDH13, FAR2, STMN1, PARD3B, NUFIP1, EXT1, SLCO1A2, ZNF12, LONRF2, PGBD5, PEPD, DAPP1, KCNK9, GNG2, TRIP11, ZNF668, C1orf185, PRXL2B, C2CD4A, TMEM26, ZCCHC8, C12orf42, CFH, PRMT6, ZMIZ2, DOK7, RNF168, MLIP, NFATC2, CHRNA5, ATP13A2, EIF3H, CD248, AHCYL1, HINT3, RUNX3, PROCR, WIPF2, OR4C15, TRIM8, PCDHA1, RFC5, R3HDM2, SRP9
